Source: Rummagene, which extracts columns of genes from supplementary tables. Genes are given as human symbols even where the study used another organism, and not in the table's order.

Genes (1853): ABCA2 ABCA7 ABCC6 ABCD1 ABHD14A ABHD14B ABHD16B ABHD17A ABI3 ACAA1 ACADS ACADSB ACADVL ACAP1 ACAP3 ACBD4 ACCS ACD ACP5 ACSM3 ACTL6A ADAMTS13 ADAMTS14 ADAT3 ADCK5 ADGRD1 ADGRE1 ADGRF1 ADI1 ADM5 ADORA3 AGA AGAP4 AGAP6 AGPAT2 AGR2 AGR3 AHCY AIF1 AIM2 AIMP2 AK1 AKAP17A AKAP8L ALDH16A1 ALDH2 ALDH3A1 ALDH3A2 ALDH3B1 ALG5 ALKBH2 ALKBH6 ALKBH7 ALOX5 ALOX5AP ALYREF AMBP AMDHD2 AMN ANAPC11 ANAPC15 ANAPC16 ANAPC2 ANG ANKRD13D ANKRD22 ANKRD23 ANKRD36 ANKS3 ANLN ANO8 ANO9 ANTKMT ANXA1 ANXA2 AOAH AP1G2 AP1S2 AP5Z1 APBA3 APOBEC3G APOC1 APOC2 APOE APOL4 APOM AQP3 AQP7 ARFGAP1 ARHGAP11A ARHGAP15 ARHGAP33 ARHGAP4 ARHGAP45 ARHGAP8 ARHGDIB ARHGEF1 ARHGEF10L ARHGEF39 ARID5A ARL11 ARL6IP5 ARMC5 ARPC3 ARPC4 ARPC5 ARRDC1 ARV1 ASF1B ASIC3 ASNS ASPG ASPM ASPSCR1 ATAD2 ATAD3A ATAD3B ATAD3C ATG16L2 ATG4B ATG9B ATOH8 ATOX1 ATP1B1 ATP5F1C ATP5F1D ATP5IF1 ATP5MC1 ATP5MC3 ATP5MF ATP5MJ ATP5MK ATP6V0E1 ATP6V1F ATRAID ATXN7L2 AUNIP AURKA AURKB AVIL B2M B3GNT8 B9D1 B9D2 BAG1 BAG2 BANF1 BATF3 BBLN BCAM BCAR1 BCAS4 BCAT2 BCCIP BCL2A1 BCL3 BCL7C BGLAP BICDL2 BICRA BIRC5 BLM BLOC1S1 BNIPL BOLA1 BOLA2 BOLA3 BORCS7 BRAT1 BRI3 BRICD5 BRIX1 BSCL2 BTK BUB1 BUB1B BUD31 BYSL BZW1 BZW2 C10orf95 C16orf89 C17orf58 C19orf38 C19orf53 C1QA C1QB C1QBP C1QC C1QTNF2 C1orf159 C1orf162 C1orf210 C1orf35 C1orf53 C1orf54 C1orf56 C20orf204 C21orf58 C3AR1 C5orf34 C8orf76 C9orf152 CACFD1 CACNA2D2 CACTIN CACYBP CALHM6 CAMK1 CAPG CAPN10 CAPN12 CAPN15 CAPN8 CAPN9 CARD16 CARD19 CARMIL2 CASP1 CASP4 CASTOR1 CATSPER1 CAV2 CAVIN3 CBARP CBR1 CBX3 CC2D1A CCDC12 CCDC124 CCDC137 CCDC150 CCDC159 CCDC167 CCDC24 CCDC32 CCDC34 CCDC57 CCDC59 CCDC85B CCDC88B CCDC9 CCDC90B CCHCR1 CCL13 CCL17 CCL19 CCL23 CCL3 CCL4 CCL4L2 CCL5 CCM2 CCNA2 CCNB1 CCNB2 CCNE2 CCNL2 CCNQ CCRL2 CCS CCT2 CCT3 CCT4 CCT5 CCT7 CD14 CD1A CD1C CD1E CD2 CD200R1 CD244 CD247 CD300A CD300C CD300LF CD33 CD37 CD3D CD3E CD4 CD40 CD44 CD48 CD52 CD53 CD58 CD59 CD63 CD68 CD69 CD7 CD72 CD74 CD80 CD86 CDC20 CDC25A CDC25C CDC45 CDC6 CDCA2 CDCA3 CDCA4 CDCA5 CDCA8 CDH15 CDH24 CDK1 CDK10 CDK2AP2 CDK3 CDK5RAP3 CDKN3 CDT1 CEACAM21 CEACAM4 CEBPD CELF6 CEMP1 CENATAC CENPA CENPE CENPH CENPI CENPK CENPL CENPM CENPN CENPO CENPT CENPU CENPW CEP164 CEP55 CERS4 CES4A CFAP410 CH25H CHAC2 CHADL CHAF1A CHCHD2 CHCHD5 CHEK1 CHEK2 CHFR CHIA CHKB CHTF18 CIMAP1B CIP2A CISD2 CKAP2 CKAP2L CKLF CKS1B CKS2 CLASRP CLBA1 CLCN7 CLDN15 CLDN7 CLEC10A CLEC12A CLEC2B CLEC4A CLEC7A CLIC3 CLIC6 CLTB CLU CMC2 CMSS1 CMTM3 CNKSR1 CNOT3 CNPY2 COA3 COA4 COA6 COL6A2 COL7A1 COMMD1 COMTD1 COPS5 COPS6 COQ4 COQ5 COQ8A CORO1A CORO7 COTL1 COX14 COX4I1 COX5A COX5B COX6A1 COX6B1 COX7A1 COX7A2 COX7A2L COX7B COX7C COXFA4L3 CPLX1 CPSF1 CPSF3 CPT1B CPTP CRACR2B CRB3 CREB3L4 CRIPT CROCC CRTAM CRYM CSAD CSE1L CSF1R CSF2RA CSNK1G2 CST3 CST6 CST7 CSTA CSTPP1 CTSC CTSK CTSS CTSV CUTA CXCL10 CXCL11 CXCL17 CYB5A CYB5D2 CYBB CYC1 CYCS CYP4B1 CYTH4 D2HGDH DAPK2 DAPK3 DAPP1 DAZAP1 DBF4 DBF4B DCAF13 DCAF15 DCUN1D5 DCXR DDIAS DDRGK1 DDT DDX11 DDX39A DECR2 DEF6 DENND4B DEPDC1 DEPDC1B DERA DGAT1 DGCR6 DGKZ DGUOK DHRS12 DHRS7B DHX34 DIABLO DIAPH3 DKC1 DLGAP5 DMPK DNA2 DNAH1 DNAJC4 DNAJC5B DNAJC9 DNHD1 DOHH DOK2 DOK3 DOT1L DPEP2 DPH7 DPM2 DPM3 DPP7 DPP9 DPY30 DRC4 DRG1 DSCC1 DSE DTL DTYMK DUS1L DUSP2 DVL1 DYNLT2 E4F1 EBI3 EBPL ECE2 ECHDC2 ECI1 ECT2 EEF1AKMT1 EEF1E1 EFHD2 EFNA1 EGFL7 EGFL8 EHBP1L1 EIF4A3 EIF4EBP1 EIF4EBP3 EIF5A EIF5AL1 EIPR1 ELAPOR1 ELL3 ELMO3 ELOB ELOC EMC6 EMC9 EME1 EMP3 ENDOG ENGASE ENOPH1 ENY2 EPHX1 EPHX2 EPN1 ERCC6L ERGIC2 ERH ESCO2 ESPL1 ESRP2 ESS2 ETV7 EVA1C EVI2A EVI2B EVPLL EXD3 EXO1 EXOC3L1 FAAH FAAP100 FAAP20 FABP3 FABP6 FAM149A FAM156A FAM162A FAM174B FAM193B FAM229B FANCA FANCG FANCI FARSB FAS FASTK FASTKD4 FAU FBF1 FBRS FBRSL1 FBXL15 FBXL19 FBXL6 FBXL8 FBXO16 FBXO6 FBXW4 FCER1G FCGR1A FCGR2A FCGR2B FCGR3A FCGRT FCHSD1 FCSK FDX2 FDXR FEN1 FERMT3 FGL2 FGR FHIP2B FIS1 FKBP2 FKBP4 FLAD1 FLT3LG FLYWCH1 FN3K FOLR1 FOLR2 FOXA2 FOXM1 FPR1 FRAT1 FSCN1 FTL FUOM FUT7 FXYD3 FXYD4 FXYD5 FZR1 GABARAP GADD45G GADD45GIP1 GAL GAL3ST1 GAPDH GAPT GARIN5A GATD3 GBP1 GBP2 GBP6 GCAT GCHFR GDF15 GDF5 GEMIN6 GEMIN7 GEMIN8 GET3 GFUS GGH GGTA1 GGTLC1 GIGYF1 GIMAP2 GIMAP4 GIMAP5 GINS1 GINS2 GINS3 GINS4 GJB1 GKAP1 GKN2 GLI4 GLIPR1 GLIPR2 GLOD5 GLRX GLRX3 GLS2 GMEB2 GMFG GMNN GNA15 GNB1L GNG10 GNGT2 GNPNAT1 GNPTG GOLGA8A GOLT1A GOLT1B GPC2 GPN1 GPN3 GPR160 GPR183 GPR34 GPR65 GPR84 GPR87 GPRC5C GPSM1 GPT GPX1 GRAMD2A GRK2 GSTA1 GSTK1 GSTO1 GSTP1 GTF2A2 GTF3A GTPBP3 GTSE1 GUK1 GYPC GZMA GZMH GZMK H2AX H2AZ1 H3-3A HAGH HAMP HAPLN3 HAUS4 HAUS5 HAVCR2 HAX1 HCK HCN3 HCST HDAC10 HDAC7 HDGFL2 HEMK1 HES4 HEXD HGS HID1 HILPDA HIP1R HJURP HK3 HLA-DOB HMBS HMGA1 HMGCS2 HMGN3 HMMR HNRNPC HOMER3 HOPX HPDL HPGDS HPN HPRT1 HROB HSBP1L1 HSD11B1 HSD17B7 HSD17B8 HSD3B7 HSF4 HSH2D HSPB2 HSPD1 HSPE1 HVCN1 HYI HYKK HYPK ICAM2 ICAM3 ICOS IDNK IDUA IER5L IFFO1 IFI27 IFI27L2 IFI30 IFI35 IFI44 IFIT1 IFIT3 IFNGR1 IGFALS IGFBP7 IGFLR1 IGSF6 IKBKG IL10RB IL12RB1 IL15 IL15RA IL17RE IL18 IL1RN IL22RA2 IL2RG IL32 IL4I1 IL7 ILF2 INAFM1 INKA1 INO80B INPP5E INTS1 IQGAP3 IRF3 IRF5 IRF7 IRF8 IRX3 IRX5 ITGB2 IZUMO4 JAG2 JAK3 JAML JMJD8 JOSD2 JTB KAT2A KCNJ11 KCNK13 KCNMB1 KCNQ1 KCTD13 KDF1 KGD4 KIF11 KIF12 KIF14 KIF15 KIF18A KIF18B KIF20A KIF23 KIF2C KIF4A KIFC1 KIFC2 KIFC3 KLC4 KLF15 KLF16 KLHDC9 KLHL17 KLRB1 KMT5C KNSTRN KPNA2 KREMEN2 KRI1 KRTCAP2 KRTCAP3 LAG3 LAIR1 LAMA5 LAMTOR2 LAMTOR4 LAPTM5 LAT LAT2 LAYN LCAT LCK LCP1 LCP2 LDHA LDHD LEMD1 LENG8 LGALS1 LGALS2 LGALS3 LGALS9 LGTN LIG1 LILRA5 LILRB2 LIMD2 LIME1 LIN9 LLGL2 LMF1 LMF2 LMNTD2 LPIN3 LPXN LRCH4 LRFN4 LRR1 LRRC25 LRRC27 LRRC45 LRRC75B LSM10 LSM12 LSM2 LSM4 LSM5 LSP1 LST1 LTB LTB4R LTB4R2 LTO1 LUC7L LY6E LY6G5B LY6G5C LY86 LY96 LYAR LYL1 LYPD5 LYPLA1 LYPLAL1 LYRM9 LYSMD2 LYZ LZTR1 MAD2L1 MAFB MAGIX MAGOHB MALL MAMDC4 MAOA MAP1S MAP3K10 MAP3K11 MAPK11 MAPK8IP3 MAPKAPK3 MAST2 MASTL MATCAP1 MATK MBD3 MBIP MCEE MCM10 MCM2 MCM4 MCM6 MCM7 MCRIP2 MCUB MED11 MED15 MED25 MEF2B MELK MEMO1 MESP1 MEST METRN METTL25B METTL26 METTL2A METTL5 MFSD12 MFSD2B MIB2 MICAL1 MICALL2 MICOS13 MIER2 MIF MIGA2 MIIP MILR1 MIS18A MIX23 MLPH MMAB MMP15 MMP7 MND1 MNDA MOAP1 MPDU1 MPG MPLKIP MPP3 MPST MRNIP MROH1 MROH7 MRPL1 MRPL11 MRPL12 MRPL13 MRPL14 MRPL15 MRPL17 MRPL21 MRPL23 MRPL24 MRPL27 MRPL3 MRPL36 MRPL42 MRPL43 MRPL47 MRPL48 MRPL51 MRPL52 MRPL54 MRPL55 MRPL57 MRPL58 MRPS10 MRPS12 MRPS15 MRPS16 MRPS17 MRPS21 MRPS23 MRPS24 MRPS25 MRPS26 MRPS28 MRPS30 MRPS33 MRPS35 MRTO4 MS4A4A MS4A6A MSR1 MST1 MT1F MT1M MT1X MT2A MTA1 MTARC1 MTERF3 MTFP1 MTFR1 MTFR2 MTHFD2 MTURN MUC1 MXD3 MYBL2 MYH3 MYL5 MYL6 MYL6B MYO15A MYO15B MYO18A MYO7A MYO9B MZF1 MZT1 NAA10 NAA38 NAALADL1 NABP2 NAPSA NAXE NCAPG NCAPH NCF1 NCF2 NCF4 NCKAP1L NCKAP5L NCLN NDC80 NDOR1 NDUFA11 NDUFA12 NDUFA13 NDUFA2 NDUFA7 NDUFA9 NDUFB5 NDUFB7 NDUFB9 NDUFS7 NECAB3 NECAP2 NEIL1 NEIL3 NEK2 NEK8 NELFE NENF NEURL4 NFKB2 NFKBIB NFKBID NFKBIE NIFK NKG7 NLRC4 NLRC5 NME1 NME2 NME3 NMI NOC4L NOL3 NOP10 NOP16 NOPCHAP1 NOSTRIN NOXA1 NPEPL1 NPIPB3 NPM3 NPRL2 NRL NT5C NTAQ1 NTHL1 NUDCD1 NUDT1 NUDT13 NUDT14 NUDT16L1 NUDT18 NUDT5 NUDT7 NUDT8 NUF2 NUMBL NUP37 NUPR1 NUSAP1 NUTF2 OASL OAZ1 OAZ3 OCEL1 OGFOD2 OGFR OIP5 OLA1 OLR1 ORC1 ORC6 ORM1 ORM2 ORMDL2 OSCAR OSTC OVGP1 OVOL2 OXER1 OXLD1 P2RY11 P2RY12 P2RY13 P4HTM PA2G4 PABPC1L PABPN1 PAICS PAK1IP1 PAM16 PAQR6 PARM1 PARP10 PARPBP PARVG PAXX PBK PBX4 PBXIP1 PCBD1 PCBD2 PCLAF PCNA PCSK2 PCSK4 PDCD1 PDCD1LG2 PDCD2L PDCD5 PDCL3 PDE6G PDLIM4 PDLIM7 PDSS1 PEA15 PEBP1 PEBP4 PERM1 PEX11G PFDN2 PFDN4 PFDN5 PFDN6 PFN2 PGAM5 PGAP3 PGC PGGHG PHB1 PHB2 PHPT1 PIDD1 PIEZO1 PIF1 PIGP PIK3AP1 PILRA PILRB PIM3 PIMREG PIP5K1C PIP5KL1 PKD1 PKMYT1 PLA2G10 PLA2G1B PLA2G4F PLA2G5 PLA2G6 PLAAT4 PLAC9 PLAU PLCH2 PLD4 PLEC PLEK PLEKHG5 PLEKHN1 PLEKHO1 PLEKHO2 PLGRKT PLIN4 PLIN5 PLK1 PLK4 PLLP PLXNA1 PLXNA3 PMF1 PMM1 PMVK PNKD PNKP PNO1 PNPLA7 PNPT1 POC1A POLD1 POLE POLE2 POLR2H POLR2J POLR2J3 POLR2K POLRMT POMP POP7 PPAN PPARG PPAT PPDPF PPFIA4 PPIA PPIH PPIL1 PPM1M PPM1N PPOX PPP1R12C PPP1R14B PPP1R16A PPP1R9B PPP2R3B PRADC1 PRC1 PRDX4 PRDX5 PRELID1 PRELID3B PRICKLE4 PRIM1 PRKAB1 PRMT8 PRNP PROCA1 PROCR PRODH PRR14 PRR15L PRR22 PRR5 PRRG2 PRSS53 PRSS8 PSMA2 PSMA3 PSMA4 PSMA5 PSMA6 PSMB10 PSMB3 PSMB4 PSMB5 PSMB6 PSMB7 PSMB8 PSMB9 PSMD12 PSMD14 PSME1 PSME2 PSMG1 PSMG3 PSRC1 PSTPIP1 PTGES3 PTPN22 PTPN7 PTPRCAP PTPRO PTRH2 PTRHD1 PTS PTTG1 PUS1 PVRIG PXMP4 PYCARD PYCR1 PYCR2 PYROXD2 QRICH2 QTRT1 RAB17 RAB25 RAB26 RAB32 RAB40B RAB40C RAB5IF RABEP2 RAC2 RACGAP1 RAD51 RAD51AP1 RAD54B RAD54L RAD9A RAN RANBP1 RANGRF RAP1B RAP1GAP RARRES2 RASAL3 RASD1 RASSF7 RAVER1 RBBP8NL RBIS RBM10 RBM42 RBP1 RBPMS RBX1 REC8 RECQL4 RECQL5 RELL2 RELT REX1BD REXO1 RFC2 RFC3 RFC4 RFC5 RFNG RGL3 RGS1 RGS10 RGS18 RGS19 RHBDF2 RHBDL1 RHOBTB2 RHOC RHOD RHOG RHOT2 RHPN1 RILP RIPOR3 RLIG1 RMDN2 RNASE1 RNASE2 RNASE6 RNASEH2A RNF126 RNF166 RNF181 RNF207 RNF208 ROGDI ROMO1 RORC RPA3 RPAIN RPF2 RPH3AL RPL13 RPL18A RPL27 RPL27A RPL28 RPL34 RPL35 RPL36 RPL39L RPLP0 RPLP1 RPS14 RPS15 RPS15A RPS29 RPS7 RPS9 RPUSD1 RRAD RRAS RRM2 RSKR RTEL1 RTP4 RUFY4 RUMY1 RUMY2 RUMY4 RUSF1 RUVBL1 S100A10 S100A11 S100A13 S100A3 S100A4 S100A6 S100B S1PR4 SACK1D SACK1E SAMD10 SAMSN1 SAPCD2 SART1 SASH3 SAT2 SBNO2 SCAF1 SCAND1 SCGB3A2 SCIMP SCNN1B SCNN1D SCRIB SDHAF3 SEC61G SECTM1 SELENBP1 SELENOI SELENOM SELENOO SELENOW SELL SELPLG SEMA6B SERF2 SERHL2 SERTAD1 SETD1A SETD4 SF3A2 SF3B5 SF3B6 SFI1 SFN SFSWAP SFTA2 SFTPB SFTPD SFXN4 SGO1 SGO2 SH2B1 SH2B2 SH2D1A SH3BGRL SH3BGRL3 SH3BP1 SH3BP2 SHARPIN SHCBP1 SHMT2 SIGIRR SIGLEC7 SIGLEC9 SIL1 SIN3B SIPA1 SIRT3 SIRT6 SIT1 SKA1 SKA3 SLA SLAMF8 SLBP SLC12A9 SLC14A2 SLC15A3 SLC16A11 SLC17A9 SLC1A3 SLC22A3 SLC25A10 SLC25A16 SLC25A22 SLC25A29 SLC25A4 SLC25A45 SLC26A9 SLC2A6 SLC31A2 SLC39A4 SLC44A4 SLC67A1 SLC7A5 SLC7A7 SLC9A9 SLFNL1 SLIRP SMARCD3 SMDT1 SMIM11 SMIM29 SMIM3 SMPD4 SMPDL3B SMTN SMUG1 SNAPC4 SNF8 SNRNP70 SNRPA1 SNRPB SNRPC SNRPD1 SNRPD2 SNRPE SNRPF SNRPG SNX10 SNX20 SNX22 SNX3 SOCS1 SORBS2 SOWAHD SPACA6 SPACA9 SPAG5 SPAG7 SPATA6L SPC25 SPHK1 SPI1 SPIRE2 SPRN SPSB2 SPSB3 SPTBN5 SRGN SRM SRPRB SRRT SRSF9 SSBP1 SSBP4 SSPN SSR4 ST6GALNAC4 STAC STAC3 STARD10 STAT4 STK17A STMN1 STOML1 STOML2 STRAP STX11 STX1A SULT1A1 SULT1A2 SUOX SURF1 SUSD3 SUV39H2 SWSAP1 SYBU SYTL1 SZT2 TACC3 TACO1 TAF1C TAF6L TAGAP TAP1 TARS1 TBC1D10C TBC1D3 TBC1D31 TBC1D3B TBC1D3C TCEA3 TCF3 TCIRG1 TCTA TDG TEDC1 TEDC2 TELO2 TEPSIN TESC TESK1 TEX264 TEX30 TFEC TGFBI THAP3 THEM6 TICAM2 TICRR TIGD5 TIMCC TIMM10 TIMM50 TIMM8A TIMM8B TIMM9 TIPE2 TIPIN TJP3 TK1 TLE6 TLR8 TM7SF2 TMA7 TMC4 TMC8 TMED2 TMED3 TMED6 TMEM106C TMEM120B TMEM125 TMEM129 TMEM132A TMEM134 TMEM141 TMEM14B TMEM150A TMEM150B TMEM151B TMEM163 TMEM175 TMEM184A TMEM205 TMEM219 TMEM223 TMEM256 TMEM258 TMEM259 TMEM42 TMEM50B TMEM59 TMEM80 TMEM86B TMEM9 TMEM91 TMPO TMSB10 TMUB1 TNFAIP2 TNFAIP8 TNFRSF12A TNFRSF14 TNFRSF18 TNFRSF25 TNFRSF4 TNFRSF6B TNFRSF9 TNFSF10 TNFSF12 TNFSF13B TNFSF9 TNK2 TNNI2 TOB1 TOMM40 TOMM5 TOMM6 TONSL TOP2A TOP3B TP53I13 TPI1 TPK1 TPRKB TPSAB1 TPSB2 TPX2 TRABD TRAF2 TRAIP TRAPPC1 TRAPPC14 TRAPPC2L TRAPPC5 TRAPPC6A TREM2 TRIAP1 TRIB3 TRIP13 TRMT1 TRMT10C TRMT2A TRMT61A TROAP TRPV1 TRPV2 TSPAN4 TSPO TST TSTD1 TTK TTLL3 TUBA1B TUBA1C TUBG1 TUBGCP6 TWF1 TXN TXNDC9 TXNRD1 TXNRD2 TYK2 TYMP TYMS TYROBP U2AF1L4 UAP1L1 UBA2 UBE2C UBE2L6 UBE2N UBE2S UBE2T UBE2V2 UBL5 UBTD1 UBXN11 UCHL3 UCK2 UFC1 ULK1 UNC13B UNG UPP1 UQCC2 UQCC6 UQCR11 UQCRH UQCRHL UQCRQ UROD USE1 USP20 VAMP1 VAMP8 VAV1 VDAC2 VIM VIPR1 VPS28 VPS29 VPS9D1 VRK1 VSIG2 VSIG4 VSIR WAS WBP1 WDR12 WDR27 WDR43 WDR62 WDR83OS WDR90 WFDC2 WHRN WIZ WNT10A WNT4 XPOT XRCC3 YBEY YDJC YJEFN3 YJU2B YPEL3 YWHAZ ZAP70 ZBTB17 ZC2HC1C ZC3H3 ZDHHC1 ZDHHC16 ZDHHC8 ZFPL1 ZFTRAF1 ZGLP1 ZGPAT ZMIZ2 ZMYND12 ZNF205 ZNF219 ZNF276 ZNF296 ZNF335 ZNF358 ZNF414 ZNF444 ZNF513 ZNF579 ZNF593 ZNF598 ZNF628 ZNF653 ZNF668 ZNF688 ZNF692 ZNF695 ZNF707 ZNF775 ZNF787 ZNF789 ZNF837 ZNHIT1 ZSWIM7 ZWILCH ZWINT
Column: elife-83118-supp1.xlsx-supplementary_file_1k-Unnamed_5

Paper: PMC10118386 (part 2 of 2)
